Paper: PMC12888368
Source: Rummagene, which extracts columns of genes from supplementary tables. Genes are given as human symbols even where the study used another organism, and not in the table's order.

Column: 12967_2025_Article_7586.nxml-Table_1-Gene_s
Genes (9): ACADM ENO3 HADHA KCNJ18 MMACHC MYH7 SLC12A3 SLC4A1 SPTA1

Column: 12967_2025_7586_MOESM8_ESM.xlsx-Data-Gene
Genes (55): ACADM B3GALNT2 C1QL4 C6 CACNA1B CACNA1G CACNA1S CD36 CENPF CFTR CHRFAM7A CHRNA10 CHRNE CLCN1 CLCNKA COL4A1 COL4A3 COL6A3 CR2 CUBN ELOVL4 ENO3 F5 FCRL1 FCSK FLG G6PD GMPPB HADHA HAGHL HFE KCNJ18 MADD MMACHC MYH14 MYH7 NLRC4 NLRP12 NOD2 RYR1 SBF1 SCNN1B SIAE SLC12A3 SLC12A9 SLC16A3 SLC3A1 SLC4A1 SLC7A9 SPTA1 SURF1 TACO1 TCN2 TG TRPM2
